Paper: PMC4410453
Source: Rummagene, which extracts columns of genes from supplementary tables. Genes are given as human symbols even where the study used another organism, and not in the table's order.

Column: 13073_2015_155_MOESM6_ESM.docx-0-gene
Genes (6): FBXW7, BRAF, TP53, KRAS, EGFR, PDGFRA
